Paper: PMC8607722 (part 8 of 20)
Source: Rummagene, which extracts columns of genes from supplementary tables. Genes are given as human symbols even where the study used another organism, and not in the table's order.

Column: 40246_2021_368_MOESM3_ESM.xlsx-DE-ACC-Unnamed_15
Caption: We have used single-cell RNAseq data from **3**  Additional file 3. Supplementary Tables - 4, 10, 13, 14, 17, 18, 19
Genes (950): AASDHPPT, ABAT, ABHD12, ABHD16A, ABHD6, ABI1, ACADM, ACAP2, ACAP3, ACAT1, ACAT2, ACP1, ACSL3, ACTB, ACTG1, ACTR10, ACTR6, ACYP1, ACYP2, AGAP2, AKAP13, AKR1B1, AKTIP, ALDOA, ALDOC, ALKBH6, AMN1, AMY2B, ANKRD11, ANKRD18B, ANKRD36, ANKRD36C, AP1S2, AP2M1, AP3S1, AP5M1, APEX1, APLP2, APMAP, APP, ARHGAP12, ARHGDIG, ARL4C, ARL5A, ARL6, ARL6IP1, ARL6IP5, ARL8B, ARLN, ARMCX3, ARPC1A, ARPC3, ARV1, ASAH1, ASPH, ATF6B, ATL1, ATP1A1, ATP1A3, ATP1B1, ATP1B2, ATP5F1A, ATP5F1B, ATP5IF1, ATP5MC1, ATP5MC2, ATP5MC3, ATP5MG, ATP5MJ, ATP5PB, ATP5PF, ATP5PO, ATP6AP1, ATP6AP2, ATP6V0B, ATP6V0C, ATP6V0D1, ATP6V1A, ATP6V1B2, ATP6V1C1, ATP6V1E1, ATP6V1F, ATP6V1G2, ATP8A1, ATXN10, AUH, AUP1, AZI2, B2M, B3GALNT1, B3GALT2, B4GALT6, B4GAT1, BAALC, BANF1, BAZ2A, BBS2, BBS7, BCAP29, BCAP31, BDP1, BEX1, BEX2, BEX3, BEX4, BEX5, BLOC1S2, BNIP3, BNIP3L, BORCS7, BPTF, BRK1, BROX, BRSK2, BTBD1, BTF3, C12orf57, C12orf76, C5orf15, C9orf72, CA11, CABP1, CACNA1A, CACNB4, CACNG8, CACYBP, CALM2, CALY, CAMK1, CAMK2A, CAND1, CANX, CAP2, CAPZA2, CASD1, CCDC144A, CCDC90B, CCNC, CCNDBP1, CCNH, CCS, CCT2, CCT4, CCT6A, CCT7, CCT8, CD164, CD200, CD46, CD59, CD63, CD81, CD99L2, CDC42, CDC50A, CELF5, CEP15, CEP290, CEPT1, CFAP44, CFL1, CGGBP1, CHCHD2, CHCHD7, CHD3, CHD5, CHGB, CHL1, CHMP5, CHORDC1, CISD1, CISD2, CLASP2, CLCN3, CLDND1, CLIP3, CLK1, CLK4, CLSTN1, CLTC, CLU, CNBP, CNGB1, CNIH1, CNPY2, CNR1, CNRIP1, CNTN1, CNTNAP4, COA3, COA5, COG6, COMMD3, COPE, COPS3, COPS4, COPS5, CORO1C, COX14, COX4I1, COX5A, COX5B, COX6A1, COX6B1, COX6C, COX7B, COX7C, COX8A, COXFA4, CPE, CPLANE1, CRBN, CREG1, CRYZL1, CSNK2B, CST3, CSTF3, CTNNA2, CTSB, CTSL, CUEDC2, CUTA, CWC15, CXADR, CXXC4, CYCS, CYP4X1, CYRIB, DBI, DCTN2, DCTN3, DDIT3, DDX3X, DEGS1, DGKZ, DIRAS2, DKK3, DNAJA1, DNAJB14, DNAJB9, DNAJC19, DNER, DNM3, DPM1, DPP10, DPY19L2, DPY30, DPYSL2, DSTN, DUSP12, DYNC2I1, DYNLL1, DYNLRB1, DYNLT1, DYNLT3, EDF1, EDIL3, EEF1A1, EEF1B2, EFHC1, EFR3A, EID1, EIF1, EIF1AX, EIF1B, EIF2B3, EIF4A2, EIF4G2, EIF5, ELAVL2, ELAVL3, ELAVL4, ELOB, ELP1, EMC4, EMC7, ENO1, ENO2, ENPP4, ENPP5, ENTPD3, ENY2, EPB41L2, EPDR1, EPS15, ERBB4, ERGIC2, ERLEC1, ERP44, ESD, ESYT2, ETNK1, EWSR1, EXTL2, FAIM2, FAM162A, FAM3C, FAR1, FAU, FBXW7, FCGR2A, FDFT1, FDPS, FEZ1, FGF14, FIS1, FKBP3, FOXJ3, FSTL5, FTH1, FTL, FUT9, FXYD6, G3BP2, GABARAP, GABARAPL2, GABRA1, GABRB1, GABRB2, GABRG2, GABRG3, GAD1, GAD2, GALNT11, GAPDH, GBA2, GCA, GDAP1, GDI2, GET1, GLO1, GLRB, GMFB, GNG3, GOLGA4, GOLGB1, GOLM2, GOLT1B, GOT1, GPAT2, GPM6A, GPX4, GRIN1, GRSF1, GSK3B, GSTA4, GSTK1, GSTM3, GSTO1, GSTP1, GTF2A2, GTF3A, H2AZ1, H3-3B, H4C3, HACD3, HADHA, HADHB, HAGH, HCN1, HDAC3, HERPUD1, HEXA, HIGD1A, HINT1, HLA-A, HLA-B, HLTF, HMGB1, HMGCS1, HMGN3, HMGN4, HNRNPA2B1, HNRNPH3, HOOK2, HPRT1, HSBP1, HSP90AA1, HSP90AB1, HSPA5, HSPA8, HSPE1, HTRA1, HYDIN, IAH1, ICA1, ID2, IDH1, IDI1, IFNGR1, IFT43, IGF1, IGL, IL1RAPL1, IL6ST, ING4, INPP4B, INPP5F, IRF2BP2, ISCA1, ISCU, ITM2B, ITM2C, JKAMP, JTB, KATNBL1, KCNA2, KCNA3, KCNQ2, KDM5D, KIAA1191, KLHDC2, KLHDC3, KLHL42, KMT2A, KPNA6, KRAS, KRT10, KRTCAP2, LAMP2, LAMTOR5, LANCL1, LAPTM4A, LDHA, LDHB, LEPROTL1, LGI1, LGI4, LGMN, LIN7C, LMBRD1, LMBRD2, LMF1, LRRC8B, LRRFIP1, LSAMP, LSM10, LSM3, LY6E, LY6H, LYPLAL1, LYSET, LYSMD2, LZTS3, MAGED1, MAGED2, MAGEH1, MAP1LC3B, MAPK1, MAPK10, MAPK11, MAPK8, MAPRE2, MAT2A, MDH1, MED10, MED6, MEST, METTL3, MGST3, MICOS10, MICU3, MIEN1, MLLT11, MMADHC, MMP17, MOAP1, MOCS2, MORF4L2, MPC1, MPC2, MRAP2, MRFAP1, MRFAP1L1, MRPL19, MRPL3, MRPL33, MRPL42, MRPL50, MRPL51, MRPL57, MRPS18C, MRPS21, MRS2, MSMO1, MT-ATP6, MT-ATP8, MT-CO1, MT-CO2, MT-CO3, MT-CYB, MT-ND1, MT-ND2, MT-ND4, MT-ND5, MTCH1, MTMR6, MTMR7, MTSS1, MTX2, MTX3, MXRA7, MYDGF, MYL12B, MYL6, MYL6B, NAA38, NAALAD2, NACA, NAE1, NAP1L2, NAP1L3, NAP1L5, NBDY, NCBP2AS2, NCKAP1, NCOA2, NCOR2, NDN, NDRG3, NDUFA1, NDUFA12, NDUFA13, NDUFA2, NDUFA5, NDUFA6, NDUFA7, NDUFA8, NDUFA9, NDUFAF4, NDUFB11, NDUFB3, NDUFB4, NDUFB8, NDUFB9, NDUFC1, NDUFC2, NDUFS2, NDUFS4, NDUFS5, NDUFS6, NDUFV2, NECAP1, NEDD8, NENF, NETO2, NGDN, NGLY1, NGRN, NIPSNAP3A, NIPSNAP3B, NIT2, NKIRAS1, NKTR, NME1, NNT, NPM1, NR2C1, NRIP3, NRSN1, NRXN2, NRXN3, NSF, NSG1, NSMAF, NTRK2, OAT, OAZ1, OCIAD1, OMG, OPCML, ORC4, ORMDL1, OST4, OSTC, OTUB1, OXCT1, PAIP2, PAM, PAPSS1, PARK7, PCBP1, PCGF5, PCMT1, PCNP, PCYOX1, PDCD10, PDCD6, PDCD6IP, PDCD7, PDHB, PDIA2, PDIA3, PFDN2, PFDN5, PFKM, PFN2, PGAP1, PGK1, PGRMC1, PIAS1, PIP4P2, PKM, PLEKHA6, PMS1, PNMA8A, PNPT1, PNRC1, POLR1C, POLR2B, POLR2E, POLR2F, POLR2I, POLR2L, POMP, POU2F2, PPA1, PPIA, PPIB, PPID, PPM1A, PPM1B, PPP2CA, PPP2R1A, PPT1, PQBP1, PRDX1, PRDX3, PRDX5, PREPL, PRKAA1, PRKACB, PRKAR1A, PRNP, PRRC2C, PSAP, PSMA1, PSMA2, PSMA3, PSMA5, PSMA6, PSMA7, PSMB1, PSMB5, PSMB7, PSMC2, PSMD4, PSMG2, PTGES3, PTPRM, PUM3, PURG, PWP1, QDPR, QKI, RAB11A, RAB1A, RAB24, RAB3C, RAB6A, RABAC1, RABL6, RAC1, RAD51C, RALGPS1, RAN, RANBP1, RAP1GDS1, RAPGEF4, RAPGEFL1, RASA1, RBX1, RCAN2, RCN2, REEP5, RETREG2, RGS7, RGS7BP, RHBDD2, RHOA, RHPN1, RIC3, RICTOR, RNASEK, RNF103, RNF13, RNF34, RNFT1, RNH1, RPAIN, RPL10, RPL18, RPL27, RPL30, RPL4, RPL7, RPS14, RPS21, RPS27L, RRAGA, RSL24D1, RSRP1, RTCB, RTL8A, RTL8C, RTN1, RTN3, RTN4, SAFB2, SAP18, SARAF, SAT1, SC5D, SCAMP1, SCAMP3, SCCPDH, SCFD1, SCG2, SCG5, SCOC, SCRN3, SDCBP, SDHB, SDHD, SEC11C, SEC61B, SEC61G, SEL1L, SELENOK, SELENOS, SELENOT, SELENOW, SERF2, SERINC1, SERP1, SERPINI1, SESTD1, SEZ6L2, SF3B1, SF3B6, SFT2D1, SGCE, SGTB, SH3BGRL3, SKAP2, SKIC8, SKP1, SLAIN1, SLC1A2, SLC22A17, SLC23A2, SLC24A2, SLC25A12, SLC25A3, SLC25A4, SLC25A40, SLC25A5, SLC2A13, SLC2A3, SLC30A9, SLC35A1, SLC35B1, SLC35B3, SLC35F1, SLC38A1, SLC38A2, SLC3A2, SLC6A1, SMAP1, SMDT1, SMIM26, SMIM29, SNAP25, SNCA, SNRPA1, SNRPD1, SNRPE, SNRPG, SNU13, SNX13, SNX2, SNX3, SOCS7, SOD1, SPARCL1, SPCS1, SPCS2, SPIN1, SPOCK2, SPOCK3, SPTLC1, SQLE, SRI, SRP14, SRP9, SRRM2, SRRM3, SRSF1, SRSF2, SRSF3, SRSF5, SRSF6, SRSF7, SS18L2, SSB, SSBP2, SSU72, ST13, STARD3NL, STMN1, STMN2, STRAP, STX7, SUB1, SUCLA2, SULT4A1, SUMO1, SUMO2, SYNPR, SYT11, SYT16, SYT7, TAF7, TAF9, TAGLN3, TBC1D19, TBCB, TBK1, TBL1XR1, TBPL1, TCEAL1, TCEAL7, TCEAL8, TCEAL9, TCF25, TCP1, TECR, TENT2, TFG, TGOLN2, THAP5, THYN1, TIA1, TIMM17A, TIMM21, TIMM8B, TIMP2, TM2D1, TM2D3, TM9SF2, TMA7, TMBIM4, TMBIM6, TMED2, TMEFF2, TMEM106B, TMEM147, TMEM14A, TMEM14B, TMEM14C, TMEM167A, TMEM205, TMEM237, TMEM242, TMEM33, TMEM50A, TMEM50B, TMEM59, TMEM9B, TMSB4X, TMX2, TNKS2, TNRC6C, TOMM5, TOMM6, TPI1, TPT1, TRAPPC13, TRAPPC4, TRIM2, TRIM23, TRMT11, TRMT112, TSC22D1, TSPAN13, TSPAN3, TSPAN7, TTC8, TUBA1A, TUBA1B, TUBB, TUBB2A, TUBB4A, TUBE1, TUBGCP6, TUSC3, TXN, TXNL1, UBA2, UBA3, UBB, UBC, UBE2N, UBE2V2, UBL5, UCHL1, UCHL5, UCKL1, UFC1, UFM1, UGCG, UGP2, UNC50, UQCR10, UQCR11, UQCRC1, UQCRC2, UQCRH, USP33, USP9Y, VAPA, VBP1, VDAC2, VDAC3, VPS29, VPS36, VPS45, VPS50, VSNL1, VSTM2A, WASF3, WASHC3, WDR12, WSB1, XRCC5, XRCC6, YIPF4, YPEL3, YPEL5, ZBED11, ZC3H13, ZDHHC17, ZDHHC21, ZFR2, ZNF302, ZNF385D, ZNF536, ZNF638, ZNF706, ZNF770

Column: 40246_2021_368_MOESM3_ESM.xlsx-DE-ACC-Unnamed_16
Caption: We have used single-cell RNAseq data from **3**  Additional file 3. Supplementary Tables - 4, 10, 13, 14, 17, 18, 19
Genes (413): AARD, ABI1, ACTN2, ADARB2, ADD3, ADGRB1, ADRA1A, AK5, AKAP13, ALK, ANO3, ANOS1, AP1S2, APLP1, APLP2, APP, ARAP2, ARHGAP20, ARHGAP26, ARL4C, ARL6IP1, ARL6IP5, ARPP21, ATP11C, ATP1A3, ATP1B1, ATP1B2, ATP6AP1, ATP6AP2, ATP6V0B, ATP6V0C, ATRNL1, B2M, B3GLCT, B4GALT6, B4GAT1, BCAP29, BCL11B, BDP1, BLTP1, BMP2, BRINP3, C1orf115, C2orf72, CACNA1B, CACNA2D1, CADM1, CALD1, CALY, CAMK2A, CANX, CARMIL1, CBLN2, CBLN4, CCDC85A, CCNH, CD200, CDC5L, CDH10, CDH12, CDH13, CDH9, CDK6, CELF2, CFAP221, CFAP46, CHGA, CHGB, CHL1, CHN1, CHST1, CHST15, CLCN3, CLSTN1, CNKSR2, CNR1, CNTN3, CNTN5, CNTNAP2, CNTNAP4, COL11A1, COL16A1, COL19A1, COL21A1, COL24A1, COL25A1, COL5A2, COL6A1, CORO2B, CORT, COXFA4, CPE, CPLX3, CPNE5, CPNE8, CPNE9, CRACDL, CRH, CRIP2, CRYM, CSGALNACT1, CSMD3, CTNNAL1, CTSB, CXADR, CXCL14, DAPK1, DCLK1, DDR2, DGKE, DGKZ, DIRAS2, DLG1, DLG2, DLGAP2, DLX5, DMD, DNER, DOCK10, DPYD, DRC11, ECE2, EFHD2, EGFR, ELAVL4, ELL2, ENC1, EPB41L2, EPHA4, ERBB4, FAIM2, FAM13A, FAM227A, FAT1, FAT3, FBXW7, FGF14, FNBP1L, FOXP1, FRAS1, FREM1, FSTL5, FTH1, FXYD6, GABBR2, GABRA1, GABRB1, GABRB2, GAD1, GAD2, GAP43, GRIA4, GRIK1, GRIK2, GRIK3, GRIN2A, GRIN3A, GRINA, GRIP2, GRK3, HACD3, HAPLN1, HLA-A, HS3ST5, HSP90AA1, HSP90AB1, HSP90B1, HSPA5, HSPA8, ICA1L, IGSF21, IGSF9B, IL1RAPL1, IL6ST, INPP4B, IPCEF1, ITM2B, ITPR1, JAM2, KCNC2, KCNK1, KCNV1, KHDRBS2, KHDRBS3, KIAA0930, KIDINS220, KIT, KLHL2, KLHL5, LAMP5, LAPTM4B, LDB2, LGI4, LIMCH1, LIN7A, LMO3, LMO4, LRP12, LRP1B, LRRC8B, LSAMP, LY6H, MACF1, MAN1A1, MARCKS, MAST3, MBNL2, MEF2A, MEIS2, MGAT4C, MICAL2, MICU1, MKNK1, MLIP, MLXIPL, MMD, MMP16, MPPED1, MTSS1, MYO16, NAP1L3, NCALD, NCAM2, NDNF, NDST3, NEBL, NECAB1, NECAB2, NEFL, NEFM, NELL2, NEUROD6, NFIA, NFIB, NIN, NIPAL3, NMBR, NMT2, NPNT, NPTX1, NR2F2, NR3C1, NRGN, NTN4, NTNG1, NTRK2, NTRK3, NXPH1, NXPH2, NYAP2, ODF2L, OXR1, PAPSS2, PCDH10, PCDH17, PCDH20, PCDH9, PCP4L1, PCSK2, PDE1A, PDE2A, PDE4D, PDIA3, PEAK1, PFKFB3, PGRMC1, PHYHIPL, PIK3R1, PIP5K1B, PLD3, PLD5, PLPPR4, PLXNA1, PLXNA2, PLXNA4, PNOC, PPFIA2, PPIB, PRKAG2, PRKCB, PRNP, PSAP, PSD3, PTCHD4, PTER, PTK2, PTK2B, PTPRK, PTPRM, PTPRO, PTPRT, PTPRZ1, R3HDM1, RAB3C, RABAC1, RALYL, RAP1GAP, RAP2A, RAPGEF5, RASGRF2, RBP4, RCN2, REEP5, RELN, RGMB, RGS12, RGS4, RHBDD2, RIMBP2, ROBO2, RPH3A, RTN1, RTN3, RTN4, RUNX1T1, RXFP1, RYR2, SARAF, SATB1, SATB2, SCAMP1, SCG2, SCG3, SCG5, SCN1A, SCRG1, SEC11C, SEC14L5, SEC61G, SEC62, SELENOM, SEMA6A, SERINC1, SERPINE2, SERPINI1, SEZ6L2, SFRP1, SGK1, SIDT1, SKIL, SLC10A4, SLC17A7, SLC1A1, SLC22A17, SLC24A2, SLC32A1, SLC35F1, SLC38A1, SLC6A1, SLIT1, SLIT2, SOHLH1, SPARCL1, SPCS1, SPCS2, SPINT2, SPOCK1, SPOCK3, SRM, SRP14, SRRM2, SSBP2, SST, ST3GAL6, ST8SIA1, STX1A, SV2B, SV2C, SYNGR3, SYNJ2, SYP, SYT11, SYT7, SYTL2, TAFA2, TCIM, TESPA1, TLE2, TLN2, TMBIM4, TMCO1, TMEM132B, TMEM178A, TMX4, TNIK, TOX3, TPD52L1, TRIM9, TRPC3, TSPAN13, TSPAN3, TTYH1, TXNDC16, TYRO3, UGP2, UNC5D, USP11, UTRN, VGF, VIPR1, VSNL1, VSTM2A, VWA3A, WLS, XYLT1, ZBBX, ZBTB16, ZBTB18, ZC2HC1A, ZDHHC23, ZMAT4, ZNF385D, ZNF536

Column: 40246_2021_368_MOESM3_ESM.xlsx-DE-MTG-Supplementary_Table_4B_List_of_differentially_expressed_genes_overlapped_in_4_tests_across_clusters
Caption: We have used single-cell RNAseq data from **3**  Additional file 3. Supplementary Tables - 4, 10, 13, 14, 17, 18, 19
Genes (560): AASS, ABAT, ABTB3, ACAP2, ACSL6, ACTN1, ACVR1C, ADAMTS3, ADARB2, ADCY2, ADCYAP1, ADCYAP1R1, ADRA1A, AFDN, AKAP5, ALCAM, ALDOA, ALDOC, ANKRD12, ANKRD18B, ANKRD44, ANKRD62, ANLN, ANO4, ANO5, AP1S2, APC, APLP2, APOD, ARAP2, ARHGAP12, ARHGAP26, ARHGAP32, ARHGAP5, ARL4A, ARL4C, ARL6IP1, ARL6IP5, ARL8B, ARPP19, ARPP21, ART3, ASPH, ASTN2, ATP1A1, ATP1A3, ATP1B1, ATP1B2, ATP5F1A, ATP6AP1, ATP6AP2, ATP6V0B, ATP6V0C, ATP6V0E2, ATRNL1, B2M, B3GALT2, B4GAT1, BAIAP2, BAIAP3, BCAT1, BICD1, BLTP1, BTBD9, C11orf87, C14orf132, C8orf34, CA10, CA2, CACNA2D1, CACNB2, CADM2, CALY, CAMK2A, CAMK2G, CAMK2N1, CAMK4, CAMKK1, CAMKK2, CAMTA1, CANX, CARTPT, CASD1, CBLN2, CCDC144A, CCDC25, CCDC50, CCNI, CCT2, CD59, CD81, CDC40, CDH10, CDH18, CDH7, CDH9, CDS2, CEBPD, CELF2, CELF4, CEP126, CERCAM, CHGB, CHN1, CHN2, CIT, CLCN3, CLSTN1, CLU, CNGB1, CNIH1, CNKSR2, CNR1, CNTN1, CNTNAP2, CNTNAP4, COL21A1, COL24A1, COL25A1, COL5A2, COL9A1, COXFA4, CPE, CRACDL, CRH, CRYAB, CRYM, CSMD1, CST3, CTDSPL, CTNNAL1, CTSD, CUX2, CXCL14, CXXC4, DAPK1, DCAF6, DCBLD1, DDRGK1, DGKA, DGKB, DGKD, DHRS7, DIAPH2, DIP2A, DIXDC1, DKK3, DLC1, DLGAP1, DLGAP2, DLX1, DNAJB9, DNAJC10, DNER, DNM3, DOCK10, DOCK4, DPY19L1, DPYD, DPYSL2, DRC11, DRP2, DSEL, DZIP3, EFHD2, ELAVL2, ENC1, ENPP2, ENTPD3, EPB41L2, EPB41L4B, EPHA5, EPS15, ERBB4, ETV1, EVI5, FAIM2, FAM13A, FAT1, FAT3, FBXW7, FGFR1, FLRT2, FNBP1L, FOXP2, FREM1, FSTL5, FTL, FXYD6, GABBR1, GABRA1, GABRA5, GABRB2, GABRG1, GAD1, GAD2, GAPDH, GLIS3, GLRA3, GLUL, GNAS, GOLGA8A, GOLGA8B, GPR158, GPX4, GRAMD2B, GRB14, GRIA2, GRIA3, GRIA4, GRIK1, GRIK3, GRIN3A, GRIP1, GRIP2, GRK3, GUCY1A2, GULP1, H3-3B, HACD3, HAPLN1, HIP1R, HIPK2, HLA-A, HOMER1, HOPX, HRH2, HS3ST2, HS6ST3, HSP90AA1, HSP90AB1, HSPA13, HSPA5, HSPA8, HTRA1, IGF1, IL1RAPL2, IL6ST, INPP4B, INPP5F, IPO5, IQCJ, IRAG2, ITFG1, ITM2B, ITM2C, ITPR1, ITPRID2, KALRN, KCNAB1, KCNAB3, KCNH3, KCNIP1, KCNIP2, KCNIP4, KCNQ3, KCTD1, KCTD16, KIAA1217, KIDINS220, KIT, KLHL5, LAMB1, LAMP5, LANCL1, LDB2, LDHA, LDHB, LGI1, LGMN, LHX6, LINGO2, LMF1, LMO4, LONRF2, LPIN2, LRATD1, LRP1B, LRP8, LRRC2, LRRIQ1, LRRK2, LRRN3, LRRTM4, LSAMP, LTK, LUZP2, LZTS3, MACF1, MAF, MAGED1, MAGED2, MAN1A1, MAN1C1, MAP1LC3B, MAP3K5, MARCKSL1, MAST3, MBNL2, MDH1, MED12L, MEIS2, MGAT5B, MGLL, MGST3, MLIP, MRTFB, MT-ATP6, MT-CO1, MT-CO2, MT-CO3, MT-CYB, MT-ND1, MT-ND2, MT-ND4, MT-ND5, MTMR6, MTSS1, MTUS1, MYO16, MYO1B, MYSM1, N4BP2, NAGPA, NAP1L3, NAP1L5, NBN, NDFIP1, NDN, NDRG2, NDST3, NECAB1, NECTIN3, NEUROD1, NFAT5, NFIA, NGEF, NHSL2, NIN, NIPAL2, NLK, NR3C1, NR4A2, NRIP3, NTN4, NTNG1, NTRK3, NXPH1, NXPH2, OAT, OCIAD1, OGT, ONECUT2, P2RX7, PAIP2, PALMD, PARM1, PAWR, PCDH10, PCDH15, PCDH17, PCLO, PCP4L1, PCYOX1, PDE2A, PDE4C, PDE7B, PDIA3, PDZD2, PEBP1, PGK1, PGRMC1, PHLDB1, PIK3R1, PITPNC1, PLAGL1, PLCB1, PLCE1, PLCXD3, PLD3, PLEKHA5, PLEKHH2, PLOD2, PLP1, PLXNB1, PNMA8A, PNOC, PPFIA2, PPFIA4, PPP1R21, PPP4R4, PPT1, PRDX1, PREX2, PRKCB, PRNP, PROX1, PRSS12, PSAP, PSD3, PSRC1, PTCHD4, PTK2, PTK2B, PTN, PTPRK, PTPRM, PTPRT, PUM3, PXDN, QKI, R3HDM1, RAB3B, RAB3C, RAB3IP, RANBP17, RAPGEF5, RASGRF2, RASSF4, RBMS3, RCN2, RDH11, RDX, REEP5, RELCH, RELN, RETREG1, REV3L, RFX3, RGS12, RGS6, RHBDD2, RHOBTB3, RNASE1, RND3, ROCK2, ROS1, RSRP1, RTN1, RTN3, RXFP1, SARAF, SAT1, SCAMP1, SCD, SCD5, SCG2, SCG3, SCG5, SCN2B, SEC14L5, SEMA3E, SEMA5B, SEMA6D, SERINC1, SERPINE2, SERPINI1, SEZ6L2, SFMBT2, SGK1, SIPA1L1, SLC10A4, SLC12A8, SLC1A2, SLC24A2, SLC24A3, SLC24A4, SLC35F1, SLC38A1, SLC38A11, SLC39A6, SLC3A2, SLC5A3, SLC6A1, SLF1, SMAD3, SMARCD3, SNTB2, SOD1, SORBS1, SORBS2, SOX6, SPARCL1, SPCS1, SPECC1, SPHKAP, SPINT2, SPOCK1, SPOCK2, SPOCK3, SPP1, SRP14, SRPK1, SST, SSX2IP, STAT4, STEAP2, STMN1, STMN2, STXBP5L, SV2A, SYCP2, SYN2, SYN3, SYNJ2, SYNPR, SYT1, SYT11, SYT4, SYTL2, TAC1, TAC3, TAF7L, TAFA1, TANC2, TARBP1, TCF4, TCIM, TECR, TENM1, TENM3, TESPA1, TIMP2, TLE2, TLK1, TM2D3, TM9SF2, TMBIM6, TMEFF2, TMEM144, TMEM35A, TMEM59, TNIK, TOX, TRIM9, TRMT9B, TSHZ2, TSPAN3, TSPAN7, TUBA1A, TUBB2A, TUSC3, TYRO3, UBB, USP25, VCAN, VIP, VWA3A, VWC2L, WASF1, WASF3, WDR17, WIF1, WLS, ZBBX, ZBTB20, ZEB2, ZNF184, ZNF385D, ZNF536

Column: 40246_2021_368_MOESM3_ESM.xlsx-DE-MTG-Unnamed_1
Caption: We have used single-cell RNAseq data from **3**  Additional file 3. Supplementary Tables - 4, 10, 13, 14, 17, 18, 19
Genes (326): AASS, ABAT, ABTB3, ACTN2, ADAMTS3, ADARB2, ADCY2, ADCYAP1R1, ADRA1A, AK5, ALCAM, ALDOC, ANKRD44, ANO3, ANO4, AP1S2, ARL4C, ARPP19, ATP1B1, ATP1B2, ATP2B1, ATP2B4, ATRNL1, B2M, B3GALT2, BSN, CA2, CALM2, CALY, CAMK1D, CCDC136, CCDC144A, CCDC50, CD53, CELF4, CEP162, CERCAM, CHN1, CNR1, CNTN5, CNTNAP2, CNTNAP4, CNTNAP5, COBLL1, COL11A1, COL21A1, COL24A1, COL25A1, COL5A2, COL9A1, CPNE9, CREG2, CRH, CRYAB, CSGALNACT1, CST3, CTTNBP2, CXCL14, DGKD, DIP2A, DIRAS2, DLX1, DMD, DNER, DOCK10, DOCK4, DYNLL1, ECE2, EDIL3, ENC1, ENTPD3, ERBB4, ERC1, ERC2, ETS2, FBXW7, FGFR2, FNBP1L, FOXP1, FRAS1, FREM1, FTH1, GABRB2, GABRG1, GAD1, GAD2, GAP43, GARNL3, GLS, GLUL, GOLIM4, GPATCH2, GPR22, GRAMD2B, GRIA1, GRIK1, GRIK2, GRIN3A, GRIP2, GRM1, GSAP, HAPLN1, HLA-A, HMGCR, HMGCS1, HNRNPA2B1, HTRA1, IGF1, IL1RAPL1, IL6ST, ITGB8, ITM2B, ITM2C, ITPR2, KAT2B, KCNA1, KCNAB3, KCNC2, KCNIP1, KCNK1, KCNMB2, KCNMB4, KCNQ5, KCNV1, KCTD16, KCTD4, KHDRBS3, KIAA1217, KIT, KLHL5, LAMP5, LHX6, LIFR, LMO3, LMO4, LRP1B, LRP8, LUZP2, MAF, MAGI1, MAN1A2, MAP1B, MAP2K1, MAST3, MAST4, MCTP1, MGAT4C, MLIP, MLLT11, MMD, MMP16, MRTFB, MSI2, MSMO1, MT-ATP6, MT-CO1, MT-CO2, MT-CO3, MT-CYB, MT-ND1, MT-ND2, MT-ND4, MT-ND5, MTSS1, MTUS1, MYOM2, NAB1, NCAM2, NDFIP2, NDRG2, NECAB1, NEFL, NELL2, NETO1, NGEF, NIN, NPAS3, NPTX1, NPTX2, NRIP3, NSG2, NTNG1, NXPH1, NXPH2, NYAP2, OLFM1, OPTN, OSBPL3, PAK1, PALLD, PAM, PAPSS2, PCDH11X, PCDH15, PCDH8, PCDH9, PCP4, PCP4L1, PDP1, PEA15, PEX5L, PFN2, PHLDB1, PIK3R1, PIP5K1B, PITPNC1, PLCE1, PLEKHH1, PNOC, PPP3CA, PREX2, PRKAG2, PRKCB, PROX1, PTCHD1, PTCHD4, PTER, PTGDS, PTK2B, PTPRK, PTPRM, PTPRZ1, PXDN, QKI, RAB3B, RAB3IP, RALYL, RAP1GAP, RASA2, RASGRP1, RASSF4, RELN, RETREG1, REV3L, RGS12, RGS4, RHOBTB3, RNASE1, RND3, RORA, RUNX1T1, RXFP1, RYR2, SATB2, SCG3, SCN1A, SCN3B, SCN9A, SCRG1, SEC24D, SEMA6A, SEMA6D, SENP7, SH3GL2, SLC17A7, SLC1A2, SLC1A3, SLC22A17, SLC24A3, SLC39A10, SLC6A1, SLC8A1, SLIT1, SLIT2, SLIT3, SMARCA2, SNAP25, SNCA, SNTB2, SORCS1, SOX6, SPHKAP, SPOCK3, SPP1, SST, SSTR2, STMN1, STMN2, STXBP6, SV2B, SYN2, SYNJ2, SYNPO2, SYNPR, SYT4, SYT7, SYTL2, TAC1, TAC3, TAFA2, TCF12, TCF4, TCIM, TECR, TENM1, TESPA1, THEMIS, THSD7A, TIAM1, TIMP2, TLE2, TLE4, TMSB10, TPD52L1, TRIM36, TRMT9B, TUBA1B, TUT4, TYRO3, UCHL1, VCAN, VIP, VSNL1, VSTM2A, WASF1, WIF1, WLS, YWHAB, YWHAH, YWHAZ, ZBTB20, ZDHHC23, ZMAT4, ZNF385D, ZNF536, ZNF608

Column: 40246_2021_368_MOESM3_ESM.xlsx-DE-MTG-Unnamed_2
Caption: We have used single-cell RNAseq data from **3**  Additional file 3. Supplementary Tables - 4, 10, 13, 14, 17, 18, 19
Genes (336): AASS, ABCC12, ABLIM1, ABTB3, ADARB2, ADCY2, ADCYAP1R1, ADD3, ADRA1A, ADTRP, AHI1, ALCAM, ANO3, ANO4, ARHGAP29, ARL4C, ARPP19, ARPP21, ARSJ, ATP1A2, ATP1B2, ATP2C1, ATP6V1G2, B2M, BAALC, BTBD3, BTG1, CA2, CACNA1E, CADPS2, CALD1, CAMK2D, CAMK2N1, CAPS2, CBLN2, CBLN4, CCDC68, CCDC85A, CCK, CCSER1, CD53, CD63, CDH10, CDH12, CDH13, CDH8, CDH9, CDK14, CELF4, CFLAR, CHI3L1, CHN1, CLSTN2, CNTN3, CNTN4, COL11A1, COL12A1, COL5A2, COL9A1, CPNE4, CPNE9, CRYM, CSMD2, CTNNAL1, CUX1, CUX2, CXCL14, DAPK1, DCX, DGKD, DGKG, DIP2A, DIRAS2, DLG1, DLX1, DNAH6, DNAJC1, DOCK10, DOCK4, DPP10, DPP6, DPY19L1, DYNLT3, ECE2, ELAVL4, EML6, ENTPD3, EPB41L2, EPHA3, EPS15, ERBB4, ERBIN, ERC1, ETV1, FAM3C, FBXW7, FGFR2, FNBP1L, FOXP2, FRMD3, FTH1, GABRA5, GABRG2, GAD1, GAD2, GAP43, GCC2, GLIPR1, GLRB, GLUL, GNAL, GNG2, GOLIM4, GRIA4, GRIK1, GRIP2, GRK3, GUCY1A2, HERC1, HIGD1A, HNRNPA2B1, HS3ST2, HTR2A, HTRA1, ICA1, ID2, IGF1, IL1RAPL1, IL1RAPL2, IL6ST, INPP4B, IPCEF1, IRAG2, ITGAV, ITGB8, ITM2C, ITPR2, KCNA3, KCND2, KCNH7, KCNIP1, KCNIP2, KCNMB2, KCNQ5, KCNV1, KCTD16, KHDRBS3, KIAA1217, KIT, LAMP5, LHFPL6, LIN7A, LIPA, LMF1, LRATD1, LRP1B, LRP8, LRRK1, MAF, MAGI1, MAL2, MAP1B, MAP3K5, MAP7, MED10, MEIS2, MICAL2, MKX, MLLT11, MRTFB, MT-ATP6, MTUS1, MYBPC1, MYO1B, NAALAD2, NAB1, NAV1, NCALD, NDRG2, NDUFA5, NDUFB8, NECAB2, NEFL, NEGR1, NELL2, NEUROD6, NFIA, NIPAL2, NKAIN2, NPAS3, NPTX1, NRCAM, NREP, NRIP3, NRSN1, NTM, NTRK3, NXPH1, NXPH2, NYAP2, OPRM1, OSBPL3, OTOGL, OXR1, PAK1, PCDH7, PCDH8, PCLO, PCP4, PCSK1, PDE1A, PDE1C, PDE7B, PDE8B, PDZD2, PEG3, PFKP, PHACTR1, PHLDB2, PIK3R1, PIP5K1B, PITPNC1, PKD2L1, PLCB4, PLCE1, PLOD2, PNOC, PREX2, PRKCA, PROX1, PRUNE2, PTGDS, PTPRO, QKI, R3HDM1, R3HDM2, RAB27B, RAB3B, RAB3IP, RALYL, RAPGEF4, RASGRF2, RCAN2, RCSD1, RELN, REV3L, RFX3, RGS12, RGS4, RNASET2, RND3, ROBO1, ROBO2, RORB, RPS6KA2, RTN4, RXFP1, RYR2, SAT1, SCOC, SCRG1, SEMA5B, SEMA6D, SERPINE2, SH3GL2, SIPA1L1, SLC17A7, SLC24A2, SLC24A3, SLC24A4, SLC25A29, SLC30A3, SLC39A10, SLC4A4, SLC4A8, SLC5A3, SLC6A1, SLIT2, SMARCA2, SMYD2, SNAP25, SNCA, SORBS2, SORCS1, SORT1, SOX6, SPECC1, SPOCK3, SPP1, SRSF5, SST, SSTR2, ST3GAL5, ST8SIA1, STAMBPL1, STARD4, STMN1, STMN2, STX1A, STXBP5L, STXBP6, SV2B, SV2C, SYN2, SYNPR, SYT1, SYTL2, TAC1, TAC3, TAFA1, TCF12, TESPA1, THSD7A, TLL1, TMEM47, TMSB10, TMTC4, TPD52L1, TRABD2A, TRIM22, TUBA1B, UCHL1, UNC13C, VCAN, VIP, VPS13A, VSNL1, VSTM2A, VWC2L, ZBBX, ZBTB20, ZDHHC23, ZEB2, ZNF385D, ZNF536, ZNF608

Column: 40246_2021_368_MOESM3_ESM.xlsx-DE-MTG-Unnamed_3
Caption: We have used single-cell RNAseq data from **3**  Additional file 3. Supplementary Tables - 4, 10, 13, 14, 17, 18, 19
Genes (575): AASS, ABCA4, ABLIM1, ABTB3, ACACA, ADARB2, ADCY1, ADCYAP1R1, ADD3, ADGRL2, ADGRL3, ADRA1A, AFAP1, AFDN, AK5, ALCAM, ALS2, ANKRD36, ANKRD36B, ANKRD36C, ANKRD44, ANKRD6, ANO3, ANO4, ANXA1, AOPEP, AP1S2, ARAP2, ARF5, ARFGEF3, ARHGAP12, ARHGAP29, ASAP2, ASPH, ATP13A4, ATP1B2, ATP2B1, ATP2B2, ATP2B4, ATRNL1, B2M, B3GAT1, BAIAP3, BARD1, BAZ2B, BDNF, BICD1, BRINP1, BSN, C1S, C1orf115, C8orf34, CA10, CA11, CA2, CACNA1E, CACNA2D3, CADPS, CALD1, CAMK1D, CAMK2N1, CAMTA1, CAP2, CARNS1, CBLN2, CBLN4, CCDC144A, CCDC3, CCDC39, CCDC88A, CCNI, CD200, CD46, CD47, CD53, CDH10, CDH13, CDH18, CDH9, CENPC, CES4A, CFAP221, CFLAR, CHGA, CHKA, CHML, CHN1, CHRM3, CKMT1B, CLDND1, CLU, CMYA5, CNKSR2, CNR1, CNTN3, CNTN4, CNTNAP4, COBLL1, COL21A1, COL24A1, COL25A1, COL5A1, COL6A1, COL9A1, CORO1C, COXFA4, CPNE6, CPNE9, CREG2, CRYAB, CST3, CTDSPL, CTNNA2, CXCL14, CXXC4, CYP26B1, DAAM1, DCC, DDAH1, DGKB, DGKD, DGKG, DGKH, DIP2A, DIRAS2, DKK3, DLC1, DLX1, DMD, DNAJC1, DNER, DOCK10, DOCK4, DOCK9, DPY19L1, DPY19L3, DTNA, ECE2, EDIL3, EFNA5, EIF1, ELMOD1, ENC1, ENO2, ENTPD3, EPHA3, EPHA4, EPHA7, ERBB4, ERC1, ERC2, ERICH3, ETV1, FAIM2, FAM107A, FAM135B, FAM13A, FAM161A, FAP, FGFR1, FGFR2, FHL1, FLRT3, FNBP1L, FOXP1, FOXP2, FRAS1, FRYL, FUT9, FXYD7, FYRD1, GABRA2, GABRA5, GABRB3, GABRG1, GABRG2, GAD1, GAD2, GARNL3, GASK1B, GCC2, GLRB, GLUL, GNAL, GNG2, GNPTAB, GOLGA8B, GOLIM4, GRAMD1C, GRAMD2B, GRIA1, GRIA3, GRIA4, GRIK1, GRIK2, GRIK3, GRIN2B, GRIN3A, GRIP2, GRM3, GUCY1A2, GULP1, HECTD2, HERC1, HHATL, HIP1R, HLA-A, HOPX, HS3ST3B1, HS6ST3, HSPH1, HTR1F, HTR2A, HTRA1, IFT122, IFT57, IGF1, IGSF9B, IL1RAP, IL1RAPL1, IL1RAPL2, INPP4B, IPCEF1, IQGAP1, IRAG2, ITGAV, ITGB8, ITM2A, ITPRID2, KCNA1, KCNA2, KCNA3, KCNA4, KCNB1, KCNC2, KCNH1, KCNH5, KCNH7, KCNIP1, KCNIP2, KCNMB2, KCNN3, KCNQ3, KCNT2, KCNV1, KCTD16, KCTD4, KHDRBS2, KHDRBS3, KIAA0319, KIAA0513, KIAA1549, KIAA1549L, KIF16B, KIF5C, KIT, KITLG, KLF9, KLHL32, KLHL5, LAMA4, LAMB1, LAMP5, LDB2, LHFPL6, LIFR, LINGO2, LMO4, LMO7, LMTK2, LPGAT1, LRP1B, LRP8, LRRC8B, LRRFIP1, LRRN3, LUZP2, LY6H, LYPD6B, MACF1, MACIR, MAF, MAGI3, MAL2, MAP3K5, MARCKS, MAST4, MBNL2, MBOAT2, MBP, MCTP1, MDH1, MEF2C, MEIS2, MET, MGAT4C, MICAL2, MLIP, MNS1, MPDZ, MRAP2, MTDH, MTHFD2L, MTSS1, MTUS1, MYO16, MYO5C, NAPEPLD, NAV1, NAV2, NBPF1, NCAM2, NCDN, NCEH1, NDRG2, NDST3, NEBL, NECAB1, NECAB2, NELL2, NETO1, NETO2, NEUROD6, NFIA, NFIB, NIN, NOS1AP, NOVA1, NPAS3, NPTX1, NPTXR, NREP, NRIP3, NRSN1, NRXN1, NTM, NUAK1, NUDCD1, NXPH1, NXPH2, OLFM1, OLFM3, OSBPL8, OTOGL, PAG1, PAK3, PAM, PAPSS2, PCDH15, PCDH17, PCDH8, PCLO, PCP4, PCP4L1, PCSK1, PDE10A, PDE1C, PDE8B, PDP1, PDZD2, PEX5L, PFN2, PHACTR2, PHKB, PHLDB1, PIK3R1, PITPNC1, PKD2L1, PLCE1, PLCXD3, PLP1, PLS3, PLXNB1, PNOC, POPDC3, POU6F2, PPFIA4, PPFIBP1, PPP3CA, PPP4R4, PREX2, PRKCA, PRMT2, PROX1, PRUNE2, PRXL2A, PTGDS, PTGFRN, PTN, PTPN13, PTPN14, PTPN3, PTPRB, PTPRE, PTPRK, PTPRM, PTPRR, PTPRS, PTPRZ1, PUS7L, PXDN, PXK, QKI, RAB3C, RAB3IP, RAD54B, RALYL, RAP1GAP, RAPGEF2, RAPGEF6, RARB, RASGRF2, RASGRP1, RASSF4, RCAN2, RDX, REEP5, RELN, REV3L, RFPL2, RFTN1, RFX3, RGS12, RGS4, RGS5, RGS6, RGS7BP, RHOBTB2, RIMBP2, RIMKLB, RIPOR2, RNASET2, RND3, ROBO1, ROBO2, RORA, RORB, RSPO2, RTN1, RYR3, SATB1, SATB2, SCARA3, SCD, SCG2, SCG3, SCN1A, SCN1B, SCPEP1, SDR16C5, SEC16B, SEMA3E, SEMA6A, SERPINE2, SERPINF1, SERPINI1, SESN3, SGK1, SH3GL2, SHTN1, SIDT1, SIPA1L1, SLC12A8, SLC16A7, SLC17A6, SLC17A7, SLC1A2, SLC20A1, SLC22A10, SLC22A25, SLC22A9, SLC24A2, SLC24A3, SLC24A4, SLC25A29, SLC26A4, SLC38A11, SLC44A1, SLC44A5, SLC4A3, SLC4A4, SLC6A1, SLC8A1, SLIT1, SLIT2, SMARCD3, SNTG1, SORCS3, SORL1, SOX6, SPAG16, SPAG6, SPARC, SPARCL1, SPATS2L, SPECC1, SPEF2, SPHKAP, SPOCK3, SPP1, SPTSSB, SST, SSTR2, SSX2IP, ST3GAL6, ST6GAL2, STAMBPL1, STMN1, STOX2, STXBP1, STXBP6, SV2B, SV2C, SYN2, SYNPR, SYT1, SYT13, SYT17, SYTL2, TAC1, TAC3, TAFA1, TAFA2, TANC2, TBC1D1, TCF12, TENM1, TENM3, TF, THSD7A, TIMP2, TLK1, TLN2, TM7SF3, TMEFF2, TMEM132B, TMTC1, TNIK, TNNT2, TOX, TPBG, TPD52L1, TRA, TRHDE, TRIM36, TRO, TSHZ2, TSHZ3, TSPAN13, TSPYL1, TTC9B, TYRP1, UBE2E3, UNC13B, UNC13C, UNC5D, USP28, UTRN, VIP, VLDLR, VPS41, VWC2L, WASF3, WWC2, XKR4, ZBTB20, ZEB2, ZFYVE16, ZMAT1, ZMYND8, ZNF365, ZNF385D, ZNF536, ZNF608, ZNF804A
